Paper: PMC5372822
Gene lists read by software from the paper's tables and supplementary files (Rummagene). Names were converted to human gene symbols, whatever the organism studied; row order is not kept.

Column: fimmu-08-00358.nxml--Gene_abbreviation
Caption: for immune-modulating mRNAs, 84 genes involved in generating downstream T helper cell-, Th1-, and Th**2**  Defining melanoma-derived EV RNA cargoSPP1STAT1TLR4CD40LGMAFTLR6PCGF2SLC11A1GFI1JAK1IL9VEGFACEBPBIL24
Genes (14): CD40LG CEBPB GFI1 IL24 IL9 JAK1 MAF PCGF2 SLC11A1 SPP1 STAT1 TLR4 TLR6 VEGFA
